Source: Rummagene, which extracts columns of genes from supplementary tables. Genes are given as human symbols even where the study used another organism, and not in the table's order.

Genes (8): S100A9, IL6, OXTR, DKK3, CPVL, UGT1A6, P3H2, TP63
Column: or-35-06-3265.nxml--Gene_symbol
Caption: CPVL (probable a serine carboxypeptidase) and IL-6 were found upregulated in both cell lines (**Table II**)  Expression levels of genes exhibiting >2-fold expression changes in both C12cis and D2cis cell linesUpregulatedOXTRIL6CPVLDownregulatedDKK3LEPREL1S100A9TP63UGT1A6

Paper: PMC4869939
